Paper: PMC9932992 (part 2 of 2)
Source: Rummagene, which extracts columns of genes from supplementary tables. Genes are given as human symbols even where the study used another organism, and not in the table's order.

Column: mmc5.xlsx-S4-Table_S4_Linear_regression_results_for_expressed_NPY_genes_related_to_Figure_3_and_S10; mmc5.xlsx-S4-Unnamed_46; mmc5.xlsx-S4-Unnamed_48; mmc5.xlsx-S4-Unnamed_49
Caption: See also **Tables S4**  Table S4. Linear regression results for expressed NPY genes, related to Figures 3 and S10
Genes (9): DDX3Y, EIF1AY, KDM5D, NLGN4Y, RPS4Y1, TMSB4Y, USP9Y, UTY, ZFY

Column: mmc3.xlsx-S2-Table_S2_Linear_regression_results_for_expressed_PAR_and_NPX_genes_related_to_Figure_2_and_S3-5; mmc3.xlsx-S2-Unnamed_48
Caption: See also **Table S2**  Table S2. Linear regression results for expressed PAR and NPX genes, related to Figures 2 and S3–S5
Genes (418): ABCB7, ABCD1, ACOT9, ACSL4, AFF2, AIFM1, AKAP17A, ALG13, AMER1, AMMECR1, AMOT, AP1S2, APEX2, APOO, APOOL, AR, ARAF, ARHGAP4, ARHGAP6, ARHGEF6, ARHGEF9, ARMCX1, ARMCX2, ARMCX3, ARMCX4, ARMCX5, ARMCX6, ARSD, ASMTL, ATG4A, ATP11C, ATP6AP1, ATP6AP2, ATP7A, ATRX, BCAP31, BCLAF3, BCOR, BCORL1, BEX1, BEX2, BEX3, BEX4, BEX5, BGN, BRCC3, BRWD3, BTK, C1GALT1C1, CA5B, CASK, CCDC120, CCDC22, CCNQ, CD99, CD99L2, CDK16, CDKL5, CENPI, CETN2, CFP, CHIC1, CHM, CHST7, CLCN5, CLIC2, CMC4, COX7B, CSTF2, CTPS2, CUL4B, CXCR3, CXorf38, CXorf65, CYBB, CYSLTR1, DDX3X, DHRSX, DIAPH2, DKC1, DLG3, DMD, DNASE1L1, DOCK11, DYNLT3, EBP, EDA2R, EFNB1, EIF1AX, EIF2S3, ELF4, ELK1, EMD, ENOX2, EOLA1, EOLA2, ERCC6L, F8, F8A1, F8A3, FAAH2, FAM120C, FAM156A, FAM156B, FAM199X, FAM3A, FAM50A, FANCB, FGD1, FGF13, FHL1, FLNA, FMR1, FOXO4, FTSJ1, FUNDC1, FUNDC2, G6PD, GABRE, GDI1, GEMIN8, GK, GLA, GNL3L, GPC4, GPKOW, GPR173, GPR174, GPRASP1, GPRASP2, GPRASP3, GRIA3, GRIPAP1, GRPR, GSPT2, GTPBP6, GYG2, HAUS7, HCCS, HCFC1, HDAC6, HDAC8, HDX, HEPH, HMGB3, HMGN5, HNRNPH2, HPRT1, HSD17B10, HTATSF1, HUWE1, IDH3G, IDS, IGBP1, IKBKG, IL13RA1, IL13RA2, IL2RG, IL3RA, IL9R, INTS6L, IQSEC2, IRAK1, ITM2A, JADE3, KANTR, KCND1, KDM5C, KDM6A, KIF4A, KLF8, KLHL15, KRABD4, LAGE3, LAMP2, LAS1L, LDOC1, LRCH2, MAGED1, MAGED2, MAGED4B, MAGEE1, MAGEH1, MAGT1, MAMLD1, MAP7D2, MAP7D3, MBNL3, MBTPS2, MCTS1, MECP2, MED12, MED14, MID1, MID1IP1, MID2, MMGT1, MORC4, MORF4L2, MOSPD1, MOSPD2, MPP1, MSL3, MSN, MTM1, MTMR1, MTMR8, MXRA5, NAA10, NAP1L3, NBDY, NDUFA1, NDUFB11, NHS, NHSL2, NKAP, NKRF, NONO, NSDHL, NUDT10, NUDT11, NXT2, OCRL, OFD1, OGT, OPHN1, OTUD5, P2RY10, P2RY8, PABIR2, PABIR3, PABPC5, PBDC1, PDHA1, PDK3, PDZD11, PGK1, PGRMC1, PHF6, PHF8, PHKA1, PHKA2, PIGA, PIM2, PIN4, PIR, PJA1, PLCXD1, PLP2, PLS3, PLXNA3, PLXNB3, PNPLA4, POLA1, PORCN, PPP1R3F, PPP2R3B, PQBP1, PRAF2, PRDX4, PRICKLE3, PRKX, PRPS1, PRPS2, PRRG1, PSMD10, PUDP, RAB33A, RAB39B, RAB9A, RADX, RAP2C, RBBP7, RBM10, RBM3, RBM41, RBMX, RBMX2, RENBP, RGN, RLIM, RNF113A, RNF128, RP2, RPGR, RPL10, RPL36A, RPL36A-HNRNPH2, RPL39, RPS4X, RPS6KA3, RPS6KA6, RRAGB, RTL5, RTL8A, RTL8B, RTL8C, SASH3, SAT1, SCML1, SCML2, SEPTIN6, SH3BGRL, SH3KBP1, SLC10A3, SLC16A2, SLC25A14, SLC25A43, SLC25A5, SLC25A53, SLC25A6, SLC35A2, SLC38A5, SLC6A8, SLC9A6, SLC9A7, SMARCA1, SMC1A, SMIM10, SMS, SNX12, SOWAHD, SPIN2B, SPIN3, SPIN4, SRPX, SRPX2, SSR4, STAG2, STARD8, STEEP1, STK26, STS, SUV39H1, SYAP1, SYTL4, TAB3, TAF1, TAF9B, TASL, TBC1D25, TBC1D8B, TBL1X, TCEAL1, TCEAL3, TCEAL4, TCEAL7, TCEAL8, TCEAL9, TCEANC, TFE3, THOC2, TIMM17B, TIMM8A, TIMP1, TLR7, TMEM164, TMEM185A, TMEM187, TMEM47, TMLHE, TMSB15A, TMSB15B, TMSB4X, TRAPPC2, TREX2, TRMT2B, TRO, TSC22D3, TSPAN6, TSPYL2, TSR2, TXLNG, UBA1, UBE2A, UBL4A, UBQLN2, UPF3B, UPRT, USP11, USP27X, USP9X, UTP14A, UXT, VAMP7, VBP1, VCF2, VMA21, WAS, WDR13, WDR44, WDR45, WWC3, XG, XIAP, XPNPEP2, YIPF6, YY2, ZBED1, ZBTB33, ZC4H2, ZDHHC9, ZFX, ZMYM3, ZNF182, ZNF185, ZNF275, ZNF280C, ZNF41, ZNF449, ZNF630, ZNF674, ZNF711, ZNF75D, ZNF81, ZRSR2, ZXDA, ZXDB

Column: mmc3.xlsx-S2-Unnamed_46
Caption: See also **Table S2**  Table S2. Linear regression results for expressed PAR and NPX genes, related to Figures 2 and S3–S5
Genes (419): ABCB7, ABCD1, ACOT9, ACSL4, AFF2, AIFM1, AKAP17A, ALG13, AMER1, AMMECR1, AMOT, AP1S2, APEX2, APOO, APOOL, AR, ARAF, ARHGAP4, ARHGAP6, ARHGEF6, ARHGEF9, ARMCX1, ARMCX2, ARMCX3, ARMCX4, ARMCX5, ARMCX6, ARSD, ASMTL, ATG4A, ATP11C, ATP6AP1, ATP6AP2, ATP7A, ATRX, BCAP31, BCLAF3, BCOR, BCORL1, BEX1, BEX2, BEX3, BEX4, BEX5, BGN, BRCC3, BRWD3, BTK, C1GALT1C1, CA5B, CASK, CCDC120, CCDC22, CCNQ, CD99, CD99L2, CDK16, CDKL5, CENPI, CETN2, CFP, CHIC1, CHM, CHST7, CLCN5, CLIC2, CMC4, COX7B, CSTF2, CTPS2, CUL4B, CXCR3, CXorf38, CXorf65, CYBB, CYSLTR1, DDX3X, DHRSX, DIAPH2, DKC1, DLG3, DMD, DNASE1L1, DOCK11, DYNLT3, EBP, EDA2R, EFNB1, EIF1AX, EIF2S3, ELF4, ELK1, EMD, ENOX2, EOLA1, EOLA2, ERCC6L, F8, F8A1, F8A3, FAAH2, FAM120C, FAM156A, FAM156B, FAM199X, FAM3A, FAM50A, FANCB, FGD1, FGF13, FHL1, FLNA, FMR1, FOXO4, FTSJ1, FUNDC1, FUNDC2, G6PD, GABRE, GDI1, GEMIN8, GK, GLA, GNL3L, GPC4, GPKOW, GPR173, GPR174, GPRASP1, GPRASP2, GPRASP3, GRIA3, GRIPAP1, GRPR, GSPT2, GTPBP6, GYG2, HAUS7, HCCS, HCFC1, HDAC6, HDAC8, HDX, HEPH, HMGB3, HMGN5, HNRNPH2, HPRT1, HSD17B10, HTATSF1, HUWE1, IDH3G, IDS, IGBP1, IKBKG, IL13RA1, IL13RA2, IL2RG, IL3RA, IL9R, INTS6L, IQSEC2, IRAK1, ITM2A, JADE3, KANTR, KCND1, KDM5C, KDM6A, KIF4A, KLF8, KLHL15, KRABD4, LAGE3, LAMP2, LAS1L, LDOC1, LRCH2, MAGED1, MAGED2, MAGED4B, MAGEE1, MAGEH1, MAGT1, MAMLD1, MAP7D2, MAP7D3, MBNL3, MBTPS2, MCTS1, MECP2, MED12, MED14, MID1, MID1IP1, MID2, MMGT1, MORC4, MORF4L2, MOSPD1, MOSPD2, MPP1, MSL3, MSN, MTM1, MTMR1, MTMR8, MXRA5, NAA10, NAP1L3, NBDY, NDUFA1, NDUFB11, NHS, NHSL2, NKAP, NKRF, NONO, NSDHL, NUDT10, NUDT11, NXT2, OCRL, OFD1, OGT, OPHN1, OTUD5, P2RY10, P2RY8, PABIR2, PABIR3, PABPC5, PBDC1, PDHA1, PDK3, PDZD11, PGK1, PGRMC1, PHF6, PHF8, PHKA1, PHKA2, PIGA, PIM2, PIN4, PIR, PJA1, PLCXD1, PLP2, PLS3, PLXNA3, PLXNB3, PNPLA4, POLA1, PORCN, PPP1R3F, PPP2R3B, PQBP1, PRAF2, PRDX4, PRICKLE3, PRKX, PRPS1, PRPS2, PRRG1, PSMD10, PUDP, RAB33A, RAB39B, RAB9A, RADX, RAP2C, RBBP7, RBM10, RBM3, RBM41, RBMX, RBMX2, RENBP, RGN, RLIM, RNF113A, RNF128, RP2, RPGR, RPL10, RPL36A, RPL36A-HNRNPH2, RPL39, RPS4X, RPS6KA3, RPS6KA6, RRAGB, RTL5, RTL8A, RTL8B, RTL8C, SASH3, SAT1, SCML1, SCML2, SEPTIN6, SH3BGRL, SH3KBP1, SLC10A3, SLC16A2, SLC25A14, SLC25A43, SLC25A5, SLC25A53, SLC25A6, SLC35A2, SLC38A5, SLC6A8, SLC9A6, SLC9A7, SMARCA1, SMC1A, SMIM10, SMS, SNX12, SOWAHD, SPIN2B, SPIN3, SPIN4, SRPX, SRPX2, SSR4, STAG2, STARD8, STEEP1, STK26, STS, SUV39H1, SYAP1, SYTL4, TAB3, TAF1, TAF9B, TAFAZZIN, TASL, TBC1D25, TBC1D8B, TBL1X, TCEAL1, TCEAL3, TCEAL4, TCEAL7, TCEAL8, TCEAL9, TCEANC, TFE3, THOC2, TIMM17B, TIMM8A, TIMP1, TLR7, TMEM164, TMEM185A, TMEM187, TMEM47, TMLHE, TMSB15A, TMSB15B, TMSB4X, TRAPPC2, TREX2, TRMT2B, TRO, TSC22D3, TSPAN6, TSPYL2, TSR2, TXLNG, UBA1, UBE2A, UBL4A, UBQLN2, UPF3B, UPRT, USP11, USP27X, USP9X, UTP14A, UXT, VAMP7, VBP1, VCF2, VMA21, WAS, WDR13, WDR44, WDR45, WWC3, XG, XIAP, XPNPEP2, YIPF6, YY2, ZBED1, ZBTB33, ZC4H2, ZDHHC9, ZFX, ZMYM3, ZNF182, ZNF185, ZNF275, ZNF280C, ZNF41, ZNF449, ZNF630, ZNF674, ZNF711, ZNF75D, ZNF81, ZRSR2, ZXDA, ZXDB

Column: mmc3.xlsx-S2-Unnamed_49
Caption: See also **Table S2**  Table S2. Linear regression results for expressed PAR and NPX genes, related to Figures 2 and S3–S5
Genes (418): ABCB7, ABCD1, ACOT9, ACSL4, AFF2, AIFM1, AKAP17A, ALG13, AMER1, AMMECR1, AMOT, AP1S2, APEX2, APOO, APOOL, AR, ARAF, ARHGAP4, ARHGAP6, ARHGEF6, ARHGEF9, ARMCX1, ARMCX2, ARMCX3, ARMCX4, ARMCX5, ARMCX6, ARSD, ASMTL, ATG4A, ATP11C, ATP6AP1, ATP6AP2, ATP7A, ATRX, BCAP31, BCLAF3, BCOR, BCORL1, BEX1, BEX2, BEX3, BEX4, BEX5, BGN, BRCC3, BRWD3, BTK, C1GALT1C1, CA5B, CASK, CCDC120, CCDC22, CCNQ, CD99, CD99L2, CDK16, CDKL5, CENPI, CETN2, CFP, CHIC1, CHM, CHST7, CLCN5, CLIC2, CMC4, COX7B, CSTF2, CTPS2, CUL4B, CXCR3, CXorf38, CXorf65, CYBB, CYSLTR1, DDX3X, DHRSX, DIAPH2, DKC1, DLG3, DMD, DNASE1L1, DOCK11, DYNLT3, EBP, EDA2R, EFNB1, EIF1AX, EIF2S3, ELF4, ELK1, EMD, ENOX2, EOLA1, EOLA2, ERCC6L, F8, F8A3, FAAH2, FAM120C, FAM156A, FAM156B, FAM199X, FAM3A, FAM50A, FANCB, FGD1, FGF13, FHL1, FLNA, FMR1, FOXO4, FTSJ1, FUNDC1, FUNDC2, G6PD, GABRE, GDI1, GEMIN8, GK, GLA, GNL3L, GPC4, GPKOW, GPR173, GPR174, GPRASP1, GPRASP2, GPRASP3, GRIA3, GRIPAP1, GRPR, GSPT2, GTPBP6, GYG2, HAUS7, HCCS, HCFC1, HDAC6, HDAC8, HDX, HEPH, HMGB3, HMGN5, HNRNPH2, HPRT1, HSD17B10, HTATSF1, HUWE1, IDH3G, IDS, IGBP1, IKBKG, IL13RA1, IL13RA2, IL2RG, IL3RA, IL9R, INTS6L, IQSEC2, IRAK1, ITM2A, JADE3, KANTR, KCND1, KDM5C, KDM6A, KIF4A, KLF8, KLHL15, KRABD4, LAGE3, LAMP2, LAS1L, LDOC1, LRCH2, MAGED1, MAGED2, MAGED4B, MAGEE1, MAGEH1, MAGT1, MAMLD1, MAP7D2, MAP7D3, MBNL3, MBTPS2, MCTS1, MECP2, MED12, MED14, MID1, MID1IP1, MID2, MMGT1, MORC4, MORF4L2, MOSPD1, MOSPD2, MPP1, MSL3, MSN, MTM1, MTMR1, MTMR8, MXRA5, NAA10, NAP1L3, NBDY, NDUFA1, NDUFB11, NHS, NHSL2, NKAP, NKRF, NONO, NSDHL, NUDT10, NUDT11, NXT2, OCRL, OFD1, OGT, OPHN1, OTUD5, P2RY10, P2RY8, PABIR2, PABIR3, PABPC5, PBDC1, PDHA1, PDK3, PDZD11, PGK1, PGRMC1, PHF6, PHF8, PHKA1, PHKA2, PIGA, PIM2, PIN4, PIR, PJA1, PLCXD1, PLP2, PLS3, PLXNA3, PLXNB3, PNPLA4, POLA1, PORCN, PPP1R3F, PPP2R3B, PQBP1, PRAF2, PRDX4, PRICKLE3, PRKX, PRPS1, PRPS2, PRRG1, PSMD10, PUDP, RAB33A, RAB39B, RAB9A, RADX, RAP2C, RBBP7, RBM10, RBM3, RBM41, RBMX, RBMX2, RENBP, RGN, RLIM, RNF113A, RNF128, RP2, RPGR, RPL10, RPL36A, RPL36A-HNRNPH2, RPL39, RPS4X, RPS6KA3, RPS6KA6, RRAGB, RTL5, RTL8A, RTL8B, RTL8C, SASH3, SAT1, SCML1, SCML2, SEPTIN6, SH3BGRL, SH3KBP1, SLC10A3, SLC16A2, SLC25A14, SLC25A43, SLC25A5, SLC25A53, SLC25A6, SLC35A2, SLC38A5, SLC6A8, SLC9A6, SLC9A7, SMARCA1, SMC1A, SMIM10, SMS, SNX12, SOWAHD, SPIN2B, SPIN3, SPIN4, SRPX, SRPX2, SSR4, STAG2, STARD8, STEEP1, STK26, STS, SUV39H1, SYAP1, SYTL4, TAB3, TAF1, TAF9B, TAFAZZIN, TASL, TBC1D25, TBC1D8B, TBL1X, TCEAL1, TCEAL3, TCEAL4, TCEAL7, TCEAL8, TCEAL9, TCEANC, TFE3, THOC2, TIMM17B, TIMM8A, TIMP1, TLR7, TMEM164, TMEM185A, TMEM187, TMEM47, TMLHE, TMSB15A, TMSB15B, TMSB4X, TRAPPC2, TREX2, TRMT2B, TRO, TSC22D3, TSPAN6, TSPYL2, TSR2, TXLNG, UBA1, UBE2A, UBL4A, UBQLN2, UPF3B, UPRT, USP11, USP27X, USP9X, UTP14A, UXT, VAMP7, VBP1, VCF2, VMA21, WAS, WDR13, WDR44, WDR45, WWC3, XG, XIAP, XPNPEP2, YIPF6, YY2, ZBED1, ZBTB33, ZC4H2, ZDHHC9, ZFX, ZMYM3, ZNF182, ZNF185, ZNF275, ZNF280C, ZNF41, ZNF449, ZNF630, ZNF674, ZNF711, ZNF75D, ZNF81, ZRSR2, ZXDA, ZXDB

Column: mmc8.xlsx-S7A-Table_S7_Expression_constraint_metrics_for_PAR1_and_NPX_genes_related_to_Figure_5_and_Table_2
Caption: Table S7. Expression constraint metrics for PAR1 and NPX genes, related to Figure 5 and Table 2
Genes (15): AKAP17A, ASMT, ASMTL, CD99, CRLF2, CSF2RA, DHRSX, GTPBP6, IL3RA, P2RY8, PLCXD1, PPP2R3B, SHOX, SLC25A6, ZBED1

Column: mmc8.xlsx-S7B-Table_S7B_Expression_constraint_metrics_for_NPX_genes
Caption: Table S7. Expression constraint metrics for PAR1 and NPX genes, related to Figure 5 and Table 2
Genes (703): ABCB7, ABCD1, ACE2, ACOT9, ACSL4, ACTRT1, ADGRG2, ADGRG4, AFF2, AGTR2, AIFM1, AKAP14, AKAP4, ALAS2, ALG13, AMELX, AMER1, AMMECR1, AMOT, ANOS1, AP1S2, APEX2, APLN, APOO, APOOL, AR, ARAF, ARHGAP36, ARHGAP4, ARHGAP6, ARHGEF6, ARHGEF9, ARL13A, ARMCX1, ARMCX2, ARMCX3, ARMCX4, ARMCX5, ARMCX6, ARR3, ARSD, ARSF, ARSH, ARSL, ARX, ASB11, ASB12, ASB9, ATG4A, ATP11C, ATP1B4, ATP2B3, ATP6AP1, ATP6AP2, ATP7A, ATRX, ATXN3L, AVPR2, AWAT1, AWAT2, BCAP31, BCLAF3, BCOR, BCORL1, BEND2, BEX1, BEX2, BEX3, BEX4, BEX5, BGN, BMP15, BMX, BRCC3, BRS3, BRWD3, BTK, C1GALT1C1, CA5B, CACNA1F, CAPN6, CASK, CBLL2, CCDC120, CCDC160, CCDC22, CCNB3, CCNQ, CD40LG, CD99L2, CDK16, CDKL5, CDX4, CENPI, CENPVL3, CETN2, CFAP47, CFP, CHIC1, CHM, CHRDL1, CHST7, CITED1, CLCN4, CLCN5, CLDN2, CLIC2, CLTRN, CMC4, CNGA2, CNKSR2, COL4A5, COL4A6, COX7B, CPXCR1, CRIPTO3, CSTF2, CT45A10, CT45A7, CT45A8, CT45A9, CT55, CT83, CTAG2, CTPS2, CUL4B, CXCR3, CXorf38, CXorf58, CXorf65, CXorf66, CYBB, CYLC1, CYSLTR1, DACH2, DCAF12L1, DCAF12L2, DCAF8L1, DCAF8L2, DCX, DDX3X, DDX53, DGAT2L6, DGKK, DIAPH2, DIPK2B, DKC1, DLG3, DMD, DNAAF6, DNASE1L1, DOCK11, DRP2, DUSP21, DUSP9, DYNLT3, EBP, EDA, EDA2R, EFHC2, EFNB1, EGFL6, EIF1AX, EIF2S3, ELF4, ELK1, EMD, ENOX2, ERAS, ERCC6L, ESX1, ETDC, EZHIP, F8, F9, FAAH2, FAM120C, FAM133A, FAM199X, FAM3A, FAM47A, FAM47B, FAM47C, FAM50A, FAM9A, FAM9B, FAM9C, FANCB, FATE1, FGD1, FGF13, FGF16, FHL1, FLNA, FMR1, FMR1NB, FOXO4, FOXP3, FOXR2, FRMD7, FRMPD3, FRMPD4, FTHL17, FTSJ1, FUNDC1, FUNDC2, G6PD, GAB3, GABRA3, GABRE, GABRQ, GATA1, GCNA, GDI1, GDPD2, GEMIN8, GJB1, GK, GLA, GLOD5, GLRA2, GLUD2, GNG5B, GNL3L, GPC3, GPC4, GPKOW, GPM6B, GPR101, GPR119, GPR143, GPR173, GPR174, GPR34, GPR50, GPR82, GPRASP1, GPRASP2, GPRASP3, GRIA3, GRIPAP1, GRPR, GSPT2, GUCY2F, GYG2, H2AL3, H2AP, H2BW1, H2BW2, HAUS7, HCCS, HCFC1, HDAC6, HDAC8, HDX, HEPH, HMGB3, HMGN5, HNRNPH2, HPRT1, HS6ST2, HSD17B10, HTATSF1, HTR2C, HUWE1, IDH3G, IDS, IGBP1, IGSF1, IKBKG, IL13RA1, IL13RA2, IL1RAPL1, IL1RAPL2, IL2RG, IQSEC2, IRAK1, IRS4, ITGB1BP2, ITIH6, ITM2A, JADE3, KANTR, KCND1, KCNE5, KDM5C, KDM6A, KIAA1210, KIF4A, KLF8, KLHL13, KLHL15, KLHL34, KLHL4, KRABD4, L1CAM, LAGE3, LAMP2, LANCL3, LAS1L, LDOC1, LHFPL1, LONRF3, LPAR4, LRCH2, LUZP4, MAGEA1, MAGEA11, MAGEA12, MAGEA4, MAGEB1, MAGEB10, MAGEB16, MAGEB17, MAGEB18, MAGEB2, MAGEB3, MAGEB4, MAGEB5, MAGEB6, MAGEB6B, MAGEC1, MAGEC2, MAGEC3, MAGED2, MAGEE1, MAGEE2, MAGEH1, MAGIX, MAGT1, MAMLD1, MAOA, MAOB, MAP3K15, MAP7D2, MAP7D3, MBNL3, MBTPS2, MCF2, MCTS1, MECP2, MED12, MED14, MID1, MID1IP1, MID2, MMGT1, MORC4, MORF4L2, MOSPD1, MOSPD2, MPC1L, MPP1, MSL3, MSN, MTCP1, MTM1, MTMR1, MTMR8, MXRA5, NAA10, NALF2, NAP1L2, NAP1L3, NBDY, NCBP2L, NDP, NDUFA1, NDUFB11, NEXMIF, NHS, NHSL2, NKAP, NKRF, NLGN3, NLGN4X, NLRP2B, NONO, NOX1, NR0B1, NRK, NSDHL, NUDT10, NUDT11, NUP62CL, NXF3, NXT2, NYX, OCRL, OFD1, OGT, OPHN1, OR13H1, OTC, OTUD5, OTUD6A, P2RY10, P2RY4, PABIR2, PABIR3, PABPC5, PAGE1, PAGE2, PAGE2B, PAGE3, PAGE4, PAGE5, PAK3, PASD1, PBDC1, PCDH11X, PCDH19, PCSK1N, PCYT1B, PDHA1, PDK3, PDZD11, PDZD4, PFKFB1, PGAM4, PGK1, PGRMC1, PHEX, PHF6, PHF8, PHKA1, PHKA2, PIGA, PIM2, PIN4, PIR, PJA1, PLAC1, PLP1, PLP2, PLS3, PLXNA3, PLXNB3, PNCK, PNMA3, PNMA5, PNMA6E, PNMA6F, PNPLA4, POF1B, POLA1, PORCN, POU3F4, PPEF1, PPP1R2C, PPP1R3F, PPP4R3C, PQBP1, PRAF2, PRDX4, PRICKLE3, PRKX, PRPS1, PRPS2, PRR32, PRRG1, PRRG3, PSMD10, PTCHD1, PUDP, PWWP3B, RAB33A, RAB39B, RAB40A, RAB40AL, RAB41, RAB9A, RAB9B, RADX, RAI2, RAP2C, RBBP7, RBM10, RBM3, RBM41, RBMX, RBMX2, RBMXL3, RENBP, REPS2, RGN, RHOXF1, RIBC1, RIPPLY1, RLIM, RNF113A, RNF128, RP2, RPA4, RPGR, RPL10, RPL36A, RPL36A-HNRNPH2, RPL39, RPS4X, RPS6KA3, RPS6KA6, RRAGB, RS1, RTL3, RTL4, RTL5, RTL8A, RTL8B, RTL8C, RTL9, S100G, SAGE1, SASH3, SAT1, SATL1, SCML1, SCML2, SEPTIN6, SERPINA7, SERTM2, SH2D1A, SH3BGRL, SH3KBP1, SHROOM2, SHROOM4, SLC10A3, SLC16A2, SLC25A14, SLC25A43, SLC25A5, SLC25A53, SLC35A2, SLC38A5, SLC6A14, SLC6A8, SLC7A3, SLC9A6, SLC9A7, SLITRK2, SLITRK4, SMARCA1, SMC1A, SMIM10, SMIM10L2A, SMIM10L2B, SMIM9, SMPX, SMS, SNX12, SOWAHD, SOX3, SPANXN1, SPANXN2, SPANXN3, SPANXN4, SPANXN5, SPIN2A, SPIN2B, SPIN3, SPIN4, SRPK3, SRPX, SRPX2, SSR4, STAG2, STARD8, STEEP1, STK26, STS, SUPT20HL1, SUPT20HL2, SUV39H1, SYAP1, SYN1, SYP, SYTL4, SYTL5, TAB3, TAF1, TAF7L, TAF9B, TASL, TBC1D25, TBC1D8B, TBL1X, TBX22, TCEAL1, TCEAL2, TCEAL3, TCEAL4, TCEAL5, TCEAL6, TCEAL7, TCEAL8, TCEAL9, TCEANC, TENM1, TENT5D, TEX11, TEX13A, TEX13B, TEX13C, TEX13D, TEX28, TFDP3, TFE3, TGIF2LX, THOC2, TIMM17B, TIMM8A, TIMP1, TKTL1, TLR7, TLR8, TMEM164, TMEM185A, TMEM187, TMEM255A, TMEM31, TMEM35A, TMEM47, TMLHE, TMSB15A, TMSB4X, TNMD, TRAPPC2, TREX2, TRMT2B, TRO, TRPC5, TRPC5OS, TSC22D3, TSPAN6, TSPAN7, TSPYL2, TSR2, TXLNG, UBA1, UBE2A, UBL4A, UBQLN2, UPF3B, UPRT, USP11, USP26, USP27X, USP51, USP9X, UTP14A, UXT, VBP1, VCF2, VCX, VCX2, VCX3A, VCX3B, VEGFD, VGLL1, VMA21, VSIG1, VSIG4, WAS, WDR13, WDR44, WDR45, WNK3, WWC3, XAGE2, XAGE3, XG, XIAP, XK, XKRX, XPNPEP2, YIPF6, YY2, ZBTB33, ZC3H12B, ZC4H2, ZCCHC12, ZCCHC13, ZCCHC18, ZDHHC15, ZDHHC9, ZFP92, ZFX, ZIC3, ZMAT1, ZMYM3, ZNF157, ZNF182, ZNF185, ZNF275, ZNF280C, ZNF41, ZNF449, ZNF630, ZNF674, ZNF711, ZNF75D, ZNF81, ZRSR2
